Paper: PMC10979165
Gene lists read by software from the paper's tables and supplementary files (Rummagene). Names were converted to human gene symbols, whatever the organism studied; row order is not kept.

Column: mmc1.xlsx-Additional_Data2-Additional_Data_2_Spearman_correlation_analysis_among_PLK_family_genes_based_on_the_integrated_pan_cancer_dataset; mmc1.xlsx-Additional_Data4-Additional_Data4_Spearman_correlations_results_of_each_PLK_family_member_with_immune_score_or_stromal_score_acorss_33_cancer_types; mmc1.xlsx-Additional_Data4-Unnamed_35; mmc1.xlsx-Additional_Data8-Unnamed_5; mmc1.xlsx-Additional_Data8-Unnamed_10; and 2 more
Genes (6): PLK5 PLK3 PLK2 PLK1 PLK4 ID1

Column: mmc1.xlsx-Additional_Data7-Unnamed_35
Genes (49): HAVCR2 CD80 PLK2 CD48 VTCN1 CD200R1 PDCD1 CTLA4 CD244 VSIR CD276 TNFRSF25 IDO2 ID1 CD86 ICOS HHLA2 CD160 ICOSLG CD27 CD70 CD44 ADORA2A BTLA CD200 TNFSF14 TMIGD2 KIR3DL1 TNFRSF14 LGALS9 NRP1 CD274 LAG3 TNFRSF4 LAIR1 TNFSF15 CD28 PDCD1LG2 IDO1 BTNL2 TIGIT TNFRSF9 TNFRSF18 TNFRSF8 CD40LG TNFSF18 TNFSF9 TNFSF4 CD40

Column: mmc1.xlsx-Additional_Data7-Unnamed_70
Genes (49): CD28 CD244 CD160 CD27 TIGIT PLK3 HHLA2 CD70 IDO1 LAIR1 CD200 IDO2 TNFRSF25 VSIR TNFRSF8 PDCD1LG2 TMIGD2 ICOSLG TNFSF14 KIR3DL1 CD48 TNFRSF4 BTNL2 TNFSF18 CD40 CD44 CTLA4 TNFSF9 LGALS9 TNFRSF9 CD200R1 ICOS CD80 CD274 CD276 TNFRSF14 ID1 TNFRSF18 ADORA2A TNFSF4 PDCD1 NRP1 HAVCR2 CD40LG VTCN1 LAG3 BTLA TNFSF15 CD86

Column: mmc1.xlsx-Additional_Data7-Unnamed_105
Genes (49): CD44 CD27 CD244 TMIGD2 TNFRSF4 CTLA4 ID1 ADORA2A IDO1 TNFSF14 TNFRSF25 BTNL2 TIGIT VTCN1 CD40 CD276 PLK4 TNFSF9 CD86 HHLA2 NRP1 LAIR1 IDO2 BTLA ICOS CD80 TNFSF18 PDCD1 TNFSF15 CD70 HAVCR2 LAG3 CD274 TNFRSF9 CD28 CD160 CD200 TNFSF4 LGALS9 VSIR PDCD1LG2 ICOSLG TNFRSF8 KIR3DL1 CD200R1 CD40LG CD48 TNFRSF18 TNFRSF14

Column: mmc1.xlsx-Additional_Data7-Unnamed_140
Genes (49): VSIR ICOSLG LGALS9 CD274 TNFRSF18 TNFSF14 ICOS CD27 LAG3 TIGIT TNFSF15 KIR3DL1 TNFSF9 BTLA CD40LG TNFSF4 TNFRSF14 CD244 CD40 TNFRSF4 CD44 BTNL2 CD28 IDO1 TNFRSF8 VTCN1 PDCD1LG2 TNFRSF25 TNFSF18 CD48 TNFRSF9 LAIR1 HAVCR2 NRP1 CD200 PDCD1 CD200R1 TMIGD2 CD86 IDO2 ADORA2A CD80 ID1 CTLA4 HHLA2 PLK5 CD160 CD70 CD276

Column: mmc3.xlsx-Table_S1_K-M_analysis-Supplementary_Table_S1_K-M_analysis_findings_for_OS_DFS_DSS_and_PFS_were_aggregated_across_33_cancer_types_according_to_PLKs_expression_group; mmc3.xlsx-Table_S1_K-M_analysis-Unnamed_8; mmc3.xlsx-Table_S1_K-M_analysis-Unnamed_16; mmc3.xlsx-Table_S1_K-M_analysis-Unnamed_24; mmc3.xlsx-Table_S6_Drug_sensitivity-Supplementary_Table_S6_Drug_sensitivity_analysis_of_PLK_family_genes_based_on_the_CellMiner_database
Genes (5): PLK5 PLK1 PLK4 PLK2 PLK3
